Paper: PMC5322732
Source: Rummagene, which extracts columns of genes from supplementary tables. Genes are given as human symbols even where the study used another organism, and not in the table's order.

Column: supp_gad.291948.116_Supplemental_Table_S1.xlsx-TSG_screen_data_analysis-Table_1_TSG_screen_data_analysis_Genes_with_combined_FDR_0_001_are_marked_in_red
Caption: Supplemental Material
Genes (499): AAMP ABCA10 ABRAXAS1 ABTB3 ACIN1 ACOT4 ACVR1B ACVR2A ADAM33 ADAMTS19 ADNP AFDN AFF4 AJUBA AMBRA1 AMER1 AMOT ANKRD46 ANO3 AOAH APC API5 APPBP2 ARHGAP35 ARHGAP5 ARHGEF25 ARID1A ARID1B ARID2 ARID4B ARID5B ARPP21 ASXL1 ASXL2 ATAD2 ATF7IP ATG5 ATM ATR ATRNL1 ATRX AXIN1 B2M B3GNT5 BABAM2 BAP1 BAX BAZ2B BCL10 BCL9 BCOR BCORL1 BICRA BIN2 BIRC6 BMPR2 BRCA1 BRCA2 BRCC3 BRD7 BRMS1 BRSK1 BRWD3 BTBD7 BTG3 C10orf88 C2CD5 CACUL1 CARMIL2 CASP8 CBFB CCAR1 CCBE1 CCDC120 CCDC18 CCDC38 CCDC88A CCND3 CCNQ CCPG1 CD58 CDC27 CDC50A CDH1 CDK12 CDKN1A CDKN1B CDKN2A CDKN2C CEBPA CEP128 CEP290 CERK CFAP70 CFHR4 CHD2 CHD3 CHD8 CHD9 CIC CLCN5 CLGN CLSPN CMTR2 CNOT3 CNTLN COL11A1 COL4A2 COL8A2 COPG2 COQ9 CPEB2 CR1 CREBBP CSDE1 CSMD3 CSNK2A1 CTCF CTDNEP1 CTH CTNND1 CUL3 CUX1 CXorf58 CYBRD1 CYLD DAAM1 DACH1 DDX3X DENND6A DEPDC5 DHX15 DIP2C DNAJC11 DNER DNM1L DNMT3A DOP1A DPY19L4 DUSP16 DYRK1A EIF2AK3 EIF3J ELF1 ELF3 ELOA EMG1 EML5 EP300 EPB41L4A EPHA2 ERO1B ERRFI1 ETV3 EXO5 FANCM FAS FAT1 FBXL17 FBXW7 FEZ2 FIP1L1 FOSL2 FOXA1 FREY1 FSIP2 FUBP1 FXR1 GAPVD1 GATA3 GCC2 GCKR GGCT GGNBP2 GIGYF2 GNA13 GNB4 GNPTAB GPR174 GPS2 GSE1 GUSB HAUS8 HDAC2 HECTD1 HEPACAM2 HERC1 HERC4 HGF HLA-A HLA-B HLA-DRB1 HMCN1 HNF1A HNRNPD HS6ST1 ID3 IDH2 IFNGR2 IL25 IL32 ING1 INO80 INPP4A INPP4B INPPL1 INTS13 IRF2 IRF2BP2 IRF6 ITSN1 IVNS1ABP IWS1 JAK1 JMJD1C KANSL1 KBTBD4 KBTBD7 KCNT2 KDM3B KDM5C KDM6A KEAP1 KHDC4 KIRREL1 KLRG1 KMT2A KMT2B KMT2C KMT2D KMT2E KRT222 KRTAP19-2 KRTAP9-8 LAMA2 LARP1 LARP4B LARP7 LDB1 LEMD2 LETM2 LIMCH1 LMBRD2 LRIG3 LUC7L2 LUC7L3 MAGED1 MAP2K4 MAP3K1 MAP3K4 MAP4K3 MAP4K4 MAP4K5 MARCKSL1 MARF1 MAZ MBD1 MBD6 MBNL1 MCM7 MCRS1 MED23 MEDAG MEN1 MFRP MGA MGAT2 MGAT5 MKI67 MKRN1 MLF1 MLH1 MMP10 MOAP1 MORC4 MPZ MSH2 MTFR1L MXRA8 MYBL1 MYO1B MYO6 NAA15 NAA25 NCOR1 NCOR2 NDUFC2 NEK9 NEUROD6 NF1 NF2 NFATC4 NFE2 NFE2L3 NIPBL NIT1 NOTCH1 NOTCH2 NOTCH3 NPM1 NRXN2 NSD1 NUP98 OBSL1 OCIAD2 OR2T35 P3H3 PABPC3 PADI2 PAFAH1B2 PAN3 PAWR PBRM1 PCDH7 PCNX1 PEX2 PHACTR4 PHF20L1 PHF6 PIK3R1 PKD2 PLCL1 PLEKHA6 PLEKHM3 PNISR PPFIA4 PPM1D PPP3CC PRB3 PRDM5 PRKAR1A PRKRA PRMT2IP PRPF38B PRPF40A PRRC2C PSCA PSIP1 PTCH1 PTEN PTPRK PUS7 PXK RAD21 RAPGEF6 RASA1 RASAL2 RB1 RBBP6 RBM10 RBM15 RBM26 RBM46 RBMX RC3H2 RERE RGS12 RIMS1 RIMS2 RNF103 RNF111 RNF217 RNF43 RPL18 RPL22 RPL5 RSRC1 RUFY2 RUNX1 RXRB SBNO1 SCAF8 SCRN3 SEC22A SEC63 SENP3 SENP6 SENP8 SESTD1 SETD2 SF1 SFPQ SHANK1 SIK3 SIN3A SLC23A2 SLC35B2 SLC4A4 SMAD2 SMAD4 SMAD7 SMARCA1 SMARCA4 SMARCB1 SMC4 SMURF2 SNAPC1 SNRPN SOX21 SOX9 SPAG11A SPATA6 SPCS1 SPEN SPRED1 SPRED2 SPSB2 SRSF1 SRSF11 ST8SIA6 STAG2 STAR STIP1 STK11 STX7 SUFU SUZ12 TACR1 TAF15 TAF3 TAOK1 TBC1D10C TBC1D19 TBL1XR1 TBX3 TCF12 TCF4 TCF7L2 TET2 TEX11 TEX26 TFAM TFDP2 TGFBR2 THRAP3 THUMPD3 TMCO2 TMEM131 TMEM63A TMPO TNIK TNPO1 TNRC18 TNRC6A TNRC6B TOP2B TP53 TP53BP1 TRAF3 TRIM59 TRIP12 TSPYL2 TTK TYRP1 UBE2T UBR5 UGT2A2 UNC13C UPF3B USP26 USP28 USP9X UTY VAMP1 VHL VPS13A WAC WBP1 WDR33 WDR47 WNT16 WT1 WWC2 WWP1 YBX2 YLPM1 YTHDC1 ZBTB18 ZC3H13 ZC3H18 ZFHX3 ZFP36L1 ZFP36L2 ZFY ZMAT1 ZMYM2 ZMYM3 ZMYM4 ZNF146 ZNF222 ZNF225 ZNF234 ZNF292 ZNF318 ZNF319 ZNF608 ZNF750 ZNF768 ZNRF3
